Source: Rummagene, which extracts columns of genes from supplementary tables. Genes are given as human symbols even where the study used another organism, and not in the table's order.

Genes (139): ACTN1, ADA, ADGRG1, ADIPOR2, ALOX5, AP1B1, ARHGEF4, ARL4C, BLK, BLNK, CBFA2T3, CD19, CD22, CD247, CD27, CD3D, CD3E, CD44, CD52, CD72, CD74, CD79A, CD79B, CD9, CD99, CLEC2B, CLIC5, CRMP1, CTSC, CYFIP1, DDIT4, DNTT, E2F5, ECM1, EDEM1, ELOVL5, ENG, EPOR, ERG, ETFB, ETS2, FADS3, FARP1, FAT1, FCHSD2, FHIT, FLI1, FLT3, FOXO1, FUCA1, FUT7, GLUL, GNG11, GOLGA3, GPX1, HLA-DMA, HLA-DMB, HLA-DOB, HLA-DPA1, HLA-DPB1, HLA-DRA, IDI1, IGFBP7, IL1B, INSIG1, IRAG2, ISG20, ITPR1, ITPR3, JUP, KCNJ12, KCNN1, LAT, LCK, LCP2, LGALS1, LPXN, LSP1, LTB, MAL, MAPKAPK2, MDK, MLLT11, MME, MPP1, MSN, MX1, MYO10, NHERF1, NID2, NR3C2, NRTN, NUP210, ODC1, PARP1, PCLO, PDLIM1, PIEZO1, PLP2, PLXNB2, POU2AF1, PRKCQ, PRPS2, PTP4A3, PTPN7, PTPRC, PTPRK, PTTG1IP, RAG1, RAG2, RHOH, SCARB1, SEMA3F, SH3BP5, SMAD1, SOCS2, SOD1, STAT5A, SYNPO, TCF7, TCFL5, TCL1A, TENM4, TERF2, TMEM131L, TMX1, TNFRSF21, TRAF5, TRANK1, TRIB2, TSC22D3, TSPYL5, UBE2G2, UBE2J1, VAT1, VGLL4, WBP1L, XBP1, ZAP70
Column: pone.0107801.s005.xls-leukemia-Gene_Symbol
Caption: biologically relevant features. The lists of genes selected from each dataset are given as **Data S1**  Supplementary Data containing the list of genes selected for each dataset and their ranks. (XLS)  Click here for additional data file

Genes (287): A2ML1, ABHD5, ABTB3, ACKR3, ACVR1C, ADAM23, ADH7, AGR2, AKR1B10, AKR1C2, ALDH3A1, ALDH3B1, ALPK3, AP2M1, APPL2, ARF4, ARL4D, ARL9, ATP11A, ATP11B, ATP1B3, ATP2B1, BAG6, BCL11B, BCL2L15, BICD2, BKGD, BLTP3A, BNC1, BTC, C9orf152, CALML3, CANT1, CAPNS2, CCNB2, CD46, CDR2, CEP19, CEP68, CERS2, CERS3, CGN, CHD8, CHDH, CLCA2, CLDN23, CLDN3, CLMB, CLPTM1L, CLUL1, COL4A6, COL7A1, COPS2, CPSF1, CRACR2B, CRYM, CSRP2, CSTA, DAPL1, DCAF12, DDAH1, DDX49, DENND4A, DGAT1, DGKA, DHTKD1, DIPK2A, DISP1, DLG1, DLX5, DRG1, DSC3, DSG3, DUSP7, ELAVL2, EPB41L5, ERBB2, EVA1A, FAABTP, FAM162A, FAM50A, FAM53B, FAT2, FBXL2, FEZ1, FGFBP1, FICD, FJX1, FMO5, FOLR1, FOXE1, FRAT1, FRZB, FSCN1, FST, FYTTD1, FZD10, GABRR1, GBP6, GJB3, GJB5, GOLM1, GOLPH3, GOLT1A, GPR15LG, GPR39, GPR87, GPRC5A, GPX2, GSTA1, GYG2, HAS3, HDGFL3, HDHD5, HES2, HGD, HMGA2, ICE1, IFI16, IGF2BP2, IGSF11, IL17RB, IL40, INPPL1, IPPK, ITGA6, IYD, JAG1, KCNG1, KCTD1, KDELR3, KIAA0319L, KIF9, KLHL13, KMT5A, KRT13, KRT14, KRT16, KRT17, KRT5, KRT6A, KRT6B, KRT6C, KRT7, LARP6, LGSN, LIMCH1, LLGL2, LPAR3, LPGAT1, LRP12, LRRC28, LRRC4, MAGED2, MAPK10, MAPK6, MAPK9, MARCKSL1, MCM5, MDK, ME1, MGRN1, MLPH, MPHOSPH6, MRAP2, MSLN, MTCL2, MYEOV, NCK1, NDRG1, NHERF1, NKAIN2, NKX2-1, NRARP, NRCAM, NRG1, NTRK2, NUDT11, P2RY1, PANK3, PBXIP1, PCYT1A, PDCD10, PERP, PGM2, PHC2, PHF5A, PIK3CA, PKP1, PLA2G10, PNKD, POLE3, POLR1D, PPAN, PPP1R14D, PPP1R1B, PRNP, PRPF3, PRR15L, PTGDS, PTHLH, PTP4A2, PTPRZ1, PTTG1, PTTG1IP, QSOX1, RASEF, RGL3, RGMA, RNF168, RNF217, ROR1, RORC, S1PR5, SACK1B, SACK1C, SBK1, SCN7A, SDSL, SENP5, SERPINB13, SERPINB2, SERPINB5, SESN3, SH3GL3, SHROOM1, SHROOM4, SIAH2, SLC39A7, SLC44A4, SLFN13, SMC2, SMIM22, SMPDL3B, SNAI2, SOX15, SP5, SPDEF, SPRR1A, SPRR1B, SPRR2A, SPRR3, SSR2, ST6GALNAC2, STARD5, STEAP1B, STON2, SULF2, TBL1XR1, TCF21, TENM2, TESC, TFRC, TJP3, TLCD3A, TMEM117, TMEM150A, TMEM154, TMEM158, TMEM40, TMEM53, TMEM63A, TMTC3, TOMM5, TOX3, TP63, TPX2, TRIM27, TRIM29, TRIM7, TSC2, TSLP, TSPAN15, UBA5, UBE4A, UBL3, USP53, UST, VASH2, VSNL1, WDR72, XG, YIPF3, ZMAT3, ZNF33B, ZNF639, ZNF713
Column: pone.0107801.s005.xls-lung_cancer-Gene_Symbol

Genes (127): ACADM, ACSL5, ACTR3, ADD3, AKAP8, AMMECR1, ANKRD11, ARL5A, ATF3, ATM, ATP6V0E1, ATP6V1A, ATP6V1D, BANF1, BARD1, BFAR, BTG3, BUD31, CALM2, CCR2, CDC42, CEBPG, CETN1, CFLAR, CHKA, CLP1, CNOT7, COPS3, CX3CR1, DBF4, DFFA, DICER1, DPP6, DRAP1, DYNLL1, ENO2, EPRS1, EVI2A, FCER1G, FYB1, G0S2, G3BP1, GALNT2, GNAQ, HBEGF, HEBP2, IDH1, IFI27, IFI44, IKZF5, IL16, IL17RA, IL2RG, IL6R, IL7R, ING1, IP6K2, IRF2, ISG15, KPNB1, LGALS1, LY6E, MAFB, MAN1C1, MAPK10, MAT2B, MED1, MED13, MKKS, MRPS31, MX1, NXT1, OAS2, PABPC3, PAICS, PCMT1, PGD, PLEKHA1, PLPBP, PMAIP1, PRKACB, PRKAR1A, PTER, PTGER4, PTS, RAB29, RAE1, RAP2A, RETN, RLF, RPS6KA3, RPS6KA5, RTN4, S100A8, S100A9, SAP30BP, SCAF11, SERINC3, SFPQ, SGK3, SIGLEC1, SLC16A7, SLC26A2, SP110, SPINK5, STAC, STAT4, STX7, TENT4A, TLE3, TNFAIP8, TNFRSF17, TNPO1, TNPO3, TOM1, TP53BP2, TRIM38, TTF1, TYROBP, UCP2, UPP1, USP39, WNK1, ZNF12, ZNF264, ZNF91, ZNRD2
Column: pone.0107801.s005.xls-PBMC-ensgid; pone.0107801.s005.xls-PBMC-Ensembl_Gene_ID

Genes (125): ACADM, ACSL5, ACTR3, ADD3, AKAP8, AMMECR1, ANKRD11, ATF3, ATM, ATP6V0E1, ATP6V1A, ATP6V1D, BANF1, BARD1, BFAR, BTG3, BUD31, CCR2, CDC42, CEBPG, CETN1, CFLAR, CHKA, CLP1, CNOT7, COPS3, CX3CR1, DBF4, DCP1A, DFFA, DICER1, DPP6, DRAP1, DYNLL1, ENO2, EPRS1, EVI2A, FCER1G, FYB1, G0S2, G3BP1, GALNT2, GNAQ, HBEGF, HEBP2, IDH1, IFI27, IFI44, IKZF5, IL16, IL17RA, IL2RG, IL6R, IL7R, ING1, IP6K2, IRF2, ISG15, KPNB1, LGALS1, LY6E, MAFB, MAN1C1, MAPK10, MAT2B, MED1, MED13, MKKS, MRPS31, MX1, NXT1, OAS2, PABPC3, PAICS, PCMT1, PGD, PLEKHA1, PLPBP, PMAIP1, PRKACB, PRKAR1A, PTER, PTGER4, PTS, RAB29, RAE1, RAP2A, RETN, RLF, RPS6KA3, RPS6KA5, RTN4, S100A8, S100A9, SAP30BP, SCAF11, SERINC3, SFPQ, SIGLEC1, SLC16A7, SLC26A2, SP110, SPINK5, STAC, STAT4, STX7, TENT4A, TLE3, TNFAIP8, TNFRSF17, TNPO1, TNPO3, TOM1, TP53BP2, TRIM38, TTF1, TYROBP, UCP2, UPP1, USP39, WNK1, ZNF12, ZNF264, ZNF91, ZNRD2
Column: pone.0107801.s005.xls-PBMC-Gene_Symbol

Genes (192): A2ML1, ADAMDEC1, ADAP2, AHNAK2, AKR1B10, APOBEC3A, ARSF, ATOX1, ATP12A, AURKA, AURKB, BCL2A1, BDH1, BIRC5, BMAL2, C12orf56, C5orf46, CARHSP1, CCL20, CCL27, CCNB1, CCNB1IP1, CCNB2, CCNE1, CCR7, CD274, CDK1, CDK5R1, CEP55, CHAC1, CHI3L2, CHP2, CLCA2, CLDN1, CLEC7A, CNFN, COBL, CSF2RA, CSTA, CTLA4, CXCL1, CXCL10, CXCL13, CXCL8, CXCL9, CXCR2, CXCR4, CXCR6, CYSRT1, DSG3, DST, DUOXA1, E2F8, EIF4A3, EIF4E2, ELOVL7, EPHB2, EPHX3, EPN3, EPSTI1, ERO1A, FLG2, FLVCR2, FUT3, GALNT6, GBP5, GDA, GDPD3, GFOD2, GINS3, GJB2, GM2A, GPR15LG, GPRASP1, GZMB, HERC6, HPSE, HS3ST3A1, HSD11B1, HSPA4, HYAL4, ID4, IFI27, IGFL1, IL1B, IL36A, IL36G, IL37, INA, IRF7, KCNJ15, KIF4A, KLHDC7B, KLK10, KLK13, KLK9, KRT16, KRT77, KYNU, LCE3D, LCN2, LTF, LY6D, LYPD6B, MELK, MICALL1, MMP12, MPZL2, MREG, MUC7, MYD88, MYO5A, NCAPG, NFIB, NLRX1, NOD2, NR3C2, NUDT15, OAS2, OAS3, OASL, PARP9, PBK, PCLAF, PDZK1IP1, PGBD5, PGRMC2, PHF19, PI15, PI3, PLBD1, PLCXD1, POLE2, PON2, PPARD, PRKCQ, PRSS27, PRSS3, PRSS53, PTAFR, PTTG1, PYCARD, RAI14, RGS20, RHCG, RNASEH2A, RPL22L1, RRM2, RSAD2, S100A12, S100A7A, S100A8, S100A9, SAMD9, SCEL, SERPINB13, SERPINB3, SERPINB4, SKA1, SLAMF7, SLC39A6, SLC5A1, SLC7A11, SMOX, SOX7, SPRR2A, SPRY2, SPTLC2, SQOR, STAT1, TAF7, TCN1, TGM1, TK1, TMC5, TMEM165, TMEM45B, TMPRSS11D, TPBG, TREX2, TTC39A, UBE2F, UBE2T, UPP1, VNN1, WFDC12, WIF1, ZC3H12A, ZDHHC12, ZFYVE21, ZNF667, ZSCAN18
Column: pone.0107801.s005.xls-psoriasis-Gene_Symbol

Paper: PMC4172658
